Paper: PMC12335816 (part 7 of 13)
Source: Rummagene, which extracts columns of genes from supplementary tables. Genes are given as human symbols even where the study used another organism, and not in the table's order.

Column: NIHMS2099510-supplement-3.xlsx-DLAM_gene_sets-Unnamed_82
Genes (187): EGR3, GPN3, C12orf57, TMEM156, MIDN, MGAT1, ARHGAP25, HNRNPA0, ZFP36L1, IER2, ARL4A, IFNGR2, HSPB1, ARF4, C3AR1, HMOX1, EIF1, CLK1, ID2, LMO2, CHMP1B, UBC, RGS2, NFKBIA, PPP1R15A, CCL3L3, MS4A7, PMAIP1, DNAJB1, CLEC7A, CIRBP, CITED2, GYPC, ARID5A, SLC11A1, EIF4A2, IPCEF1, CCL4L2, HOMER3, H3-3B, PHACTR1, C5AR1, FAM53C, SLC2A3, DHRS9, DDIT4, BIN1, KLF2, CD14, EGR1, TUBA1A, HSPA1B, TMEM107, OPRM1, DHRS7, ZFP36, EDN1, CCL3, PLK3, CTSZ, CCNH, BCL2A1, YME1L1, SGK1, OTUD1, GGA1, POU2F2, H2AC18, ASAH1, BTG2, CCL4L1, PPP1R10, JUN, STK17A, CD83, CXCL8, CITED4, HAVCR2, CD37, CCL3L1, TREM2, HERPUD1, FOS, RGS16, NMRK1, TMEM52B, PTGER4, GADD45B, UBAC2, EGR2, NR4A2, RGS1, HHEX, PDPN, GPR183, VMP1, IFI30, HES1, TNF, SLC16A3, SPRY1, GABARAPL1, GPX1, SAT2, IER3, PDK4, HSP90AA1, MANF, IDS, HLA-B, SCIN, NR4A1, JUNB, SAT1, MCL1, IFRD1, KLF6, CCNL1, ATF4, FPR1, GLUL, NAGK, RGS19, EIF4A1, ITGAX, CEBPD, FOSB, RPL22L1, TYMP, TAGAP, PNRC1, IL1B, COQ7, CTSB, SCPEP1, GLRX, TGIF1, DDIT3, TSC22D3, HSPE1, OLR1, CD69, STAT3, LAT2, NCK2, SCAMP4, JOSD1, DDX5, SQSTM1, SLC31A2, SPRY2, IER5L, HPSE, ADORA3, BTG1, CEBPA, CXCR4, MEPCE, LIMD2, FCGR1A, HSPA1A, SLC38A2, PCBP1, CH25H, APOE, DUSP1, CDKN1A, RTTN, UBE2J1, RHOB, CTSD, HSPA5, CEBPB, LILRB4, BASP1, IRF8, PTCH2, TRA2B, SLC1A3, NFKBID, OSM, JUND, SOCS6, MAFB, AKIRIN2, PTP4A1, SPP1

Column: NIHMS2099510-supplement-3.xlsx-DLAM_gene_sets-Unnamed_83
Genes (470): POU2F2, CTSC, TOR3A, EIF5A, PA2G4, PTP4A1, G0S2, NFKB1, ICAM1, ACER3, RELB, HSPA13, LIMD2, CEMIP2, GPATCH4, HAMP, CHI3L2, LILRB1, SNRPF, CXCL1, RHBDF2, GPR84, TCF7L2, KLF2, S100A8, IL1A, ANKRD12, ATF4, HES1, IL32, FFAR2, GPR137B, IL17RA, GRINA, NFKBID, BID, PTPN1, TMEM131L, CIMAP1B, SLC1A3, PSME2, CSF2RB, EHD4, H3-3B, RPL7, NIFK, GPR132, MAD2L2, GCNT2, GK, CD69, YWHAG, HSP90AA1, NUMB, CXCL10, LYRM4, SKIL, EIF3J, TMEM176B, HSP90AB1, ZFP36, EIF2A, DYNLL1, CEBPB, TAF1D, MAML2, CASP4, TGFBR1, LAP3, ELOVL5, FCGBP, EFHD2, IRF1, SERPINB9, PPIF, IL4R, LDHA, PEA15, IL21R, NABP1, GRB2, C12orf57, EMP3, CD163, PUM3, PEAK1, CYLD, CD58, NAMPT, PAG1, MIF, GTPBP4, MRPL14, STOM, ATF5, TANK, DENND3, NFKBIE, RHOB, SOD2, IFITM3, FCGR1A, FAM107B, FLOT1, HLA-B, MT-ND1, SQOR, IVNS1ABP, RPL23, RUNX1, RILPL2, SLC3A2, CD44, PTGS2, STX4, TAPBP, SCO2, SLC16A3, NFKBIA, NOP58, JUND, CCL4L1, RCN1, ZC3H15, HSPE1, SLC31A2, EIF2S1, FPR1, MCTP1, RAN, IER2, MTHFS, UBAC2, FAM110B, ARL4A, RNASEK, HIVEP1, SOCS3, ELL2, TNFAIP2, TAP1, TMEM107, TPD52, CMTM3, CHCHD7, SLC11A2, SNX10, PLK3, SNRPG, NCK2, WDR43, BCL6, PTGER4, SOCS6, ZFP36L1, SGK1, SLC7A5, EIF1, TRAF3, PLAUR, STX11, CCL4L2, SIRPA, PIM3, LACC1, CTSH, BTG3, NR4A1, LGALS1, MTHFD2, TNFRSF4, TSC22D3, RPL22L1, OLR1, RELT, SRI, PDE4B, LRG1, SEC61G, CNTNAP2, IL1B, PLAGL2, BTG2, IRAK2, NOP56, TMEM176A, CXCL8, FAM53C, KCNJ2, PTPN2, G3BP1, RAB5A, TNFAIP3, VASP, ID2, BIRC3, CD48, IFRD1, SRC, SERPINB1, PPA1, EML4, HSPA5, KLF3, IFNGR2, CYCS, SLC25A5, DUSP2, CD36, IL6, OSM, RABGGTB, IFI30, RGL1, CH25H, KLF6, CHST11, RASGEF1B, TNIP3, VOPP1, GTF3C6, MIDN, CD40, FNDC3B, GADD45B, SELENOK, TNFSF15, NUP62, SLC2A3, GPR65, RGS2, FKBP5, ENO1, FCER1A, ARFGAP3, ARHGDIA, CITED4, BASP1, RANBP1, NFKBIZ, NR4A2, MCL1, TNF, UBE2D3, FOSB, JUN, ALAS1, FKBP2, NDUFV2, UBE2J1, MT-ND4L, EGR1, IL4I1, RND3, EDN1, SLC2A6, PPP1R15B, PTP4A2, MFSD2A, GALE, NPM1, LCP2, CCL8, MT-ND2, CCL2, TNIP1, PSMC4, PIM1, MT-ND3, ABCE1, AZIN1, FERMT3, PRMT1, ARHGAP31, NFKB2, FOS, NFE2L2, DDX21, CCT2, VMP1, FCGR2A, HIVEP2, CCNL1, GNL3, S100A9, EIF5, SPATA6, SAT1, ADGRE1, HIVEP3, SRGN, ZFAND3, ELOC, NXT1, PLSCR1, TLR2, GCA, CAMK2D, DDX5, CREB3, SDF2L1, HSPA1A, REL, PNO1, SRM, HNRNPA1, TRA2B, HDGF, AHR, DUSP6, DRAM1, P4HA1, PITPNB, DDIT4, CALHM6, SNX11, DNAJB1, RGS1, RNF144B, SQSTM1, HNRNPAB, PFN1, MAP3K8, CUL1, U2AF1, BCL2A1, PLEK, ACSL1, SPP1, RGS16, PTPRC, PMAIP1, CDKN1A, EGR3, LMO2, CCL3L3, SLC11A1, STAT3, FTH1, PHACTR1, GRAMD1A, BATF, HLA-A, HERPUD1, SLAMF7, JUNB, HIF1A, PLTP, NRP2, ETV6, PPM1G, SH3RF3, PRRC2C, NECTIN2, CEBPD, TFRC, KDM6B, RBM3, CD14, DUSP1, CRIM1, SQLE, FBRS, DAPP1, NME1, ALCAM, HSPA9, DSE, IKBKE, EIF2S2, PPP1R15A, PPP1R14B, CLEC7A, PNRC1, MORF4L2, B4GALT5, PDCD5, MT-ATP6, GCH1, YME1L1, LACTB, CCT3, ABCF1, MANF, PDK4, IL1RN, SMCO4, IER5, DPYSL2, COX7A2, SEC61B, ETS2, SNRPD1, JAK3, CLIC1, DDX3Y, YBX3, HSPA1B, TIFA, LYSMD2, MAP1LC3A, C3AR1, ANKRD22, ENPP2, CD83, MRPL52, ZBTB10, NFAT5, PPP1R10, HSPD1, ADGRE2, GABARAPL1, KLHL5, PSTPIP2, RAPGEF2, EBI3, TYMP, RASSF4, CCT5, XBP1, B4GALT1, CLIC4, NCF1, SDCBP, RBM8A, MAFB, NOP16, DNAJB11, CCL3L1, LIMK2, ACP2, EIF5B, EGR2, DBI, SRSF2, DDIT3, TRIB1, EIF4A1, H2AC18, MYO1G, LYN, ARF4, HNRNPC, BAZ1A, SERPINA1, CFLAR, CCL4, PRELID1, IER3, SELENOS, BCL3, SNRPB, SLC1A5, EHD1, OTUD1, CCT6A, MYC, TOMM40, IL18R1, UGCG, HSPA8, RAB13, NIBAN1, NRARP, CCL3, PIK3AP1, KPNB1, TNFAIP6, SPPL2A, DNAJA1

Column: NIHMS2099510-supplement-3.xlsx-DLAM_gene_sets-Unnamed_84
Genes (369): COX7B, CALM2, SCP2, ROMO1, GPX4, EIF1, RGS10, RPL21, RPL13A, RPL5, COX4I1, MT-CO1, REX1BD, UBB, NDUFS5, SUMO2, NPM1, RPS16, NDUFA11, FIS1, RPS23, MRPL51, RHOG, SUPT4H1, RPS2, BRK1, RWDD1, MGST3, RPL7A, BCL7C, EEF1D, RPLP0, MMP24OS, GTF3A, COX7C, RPS15A, EEF2, AP2S1, TMEM160, ABHD17A, FTH1, MT-CO3, ACY3, RPL15, ATP5MG, RPL22, TMEM256, TMEM14C, DUT, TYROBP, NDUFS7, HMGB1, NICOL1, MT-ATP6, GAPDH, ALKBH7, HMGA1, ATP5PD, UQCRB, RPS28, RPL10, NDUFA13, RPL26, RPS4X, TRMT112, NDUFB1, ETFB, NINJ1, RBX1, ATP5F1D, EIF3L, RPL18, TMEM219, CD7, RPL39, RPL36AL, RAC1, WDR83OS, VPS28, SEC11A, RPL7, ACTG1, LDHB, GSTP1, MSRB2, NOP53, NDUFC1, EIF3H, ARL6IP4, RACK1, RPS7, TPT1, UXT, GGTA1, CHCHD10, EEF1A1, LTC4S, RPS21, RPS3, RPL28, CKB, HSBP1, COX6A1, BRI3, ARPC2, NDUFB3, GPX1, LAMTOR2, RPL17, CLTA, PABPC1, ATP5MF, TMSB4X, ARHGDIB, PYCARD, SLC25A6, KRT10, ACTB, RPL10A, PIH1D1, RPS12, MAP2K2, RPS25, RPL19, ATP5IF1, SERP1, MT-ND4L, NEDD8, PARK7, NDUFA1, BLOC1S1, MT-ND1, ATOX1, CST3, UCP2, COX6C, SH3BGRL3, RPS20, GABARAPL2, CCNI, RPLP1, RPS6, SNRPD2, USF2, RPL31, EIF3F, RPS29, RPS26, MT-ND3, ZNHIT1, RPS19, RPL6, SLC25A3, ATP5F1E, OST4, ARPC3, OAZ1, C12orf75, NDUFB11, TNFSF12, GNAS, UQCR10, RPL41, EDF1, METTL9, NACA, NSA2, MYL12A, SELENOH, MT-ND2, RPS24, STMN1, DNAJC4, TRAPPC1, MT-ND5, FTL, SMDT1, TMEM14B, BANF1, COMMD6, RPL13, RPS15, UBL5, GUK1, DUSP23, NDUFA2, RPS10, IGBP1, SIVA1, NDUFS6, RPL29, MT-ND4, UFC1, RPSA, RPL27A, YBX1, RPL8, ATP5MK, HINT1, RPS4Y1, CALM3, CRYBB1, ATP5MJ, EIF3G, SELENOW, SH3BGRL, C19orf53, CAPZB, GSTM3, UQCRH, COX7A2L, RPL27, NBEAL1, RHOA, AP2M1, ANAPC11, RPL3, TMSB10, RPL4, PTMS, LST1, COPS9, CFL1, LAMTOR4, NDUFB5, TMEM230, GNG7, UBXN1, CUTA, RPS18, H3-3A, PPIA, GNG5, PSMA7, SUB1, COX5A, RAB32, ISCU, NDUFB4, MYL12B, SERF2, RPS27A, COX14, RPL23A, NME4, HIGD2A, RPS3A, DYNLRB1, CSTB, SLC25A5, RPL14, ATP5ME, SF3B5, PFN1, HMGN3, MYL6, AKR1B1, PRDX2, PTMA, COPE, UQCRQ, NAA38, ATP5MC2, ARPC1B, PRDX5, FKBP8, RPS11, TBCA, AGR2, RPL35, RPL35A, TAF10, ALDH2, NDUFS8, TMEM258, RPLP2, TXNL4A, CISD3, FAU, RPS27, ATP5PF, RPL36, APRT, RPL32, GPSM3, RPS14, TSPO, AIF1, VAMP8, UBA52, ELOB, SKP1, RPL34, FAAP20, SOD1, ATP5PO, RPS8, DNPH1, GMFG, NDUFB10, RPL38, YPEL3, DDT, PHB2, MT-CYB, RPS13, LAMTOR1, HNRNPA1, IFI27L2, SLC12A5, ATP6V1F, BBLN, EIF3E, S100A11, PHPT1, EIF4B, PYURF, MZT2B, COXFA4, RPL36A, COX16, RPL30, EEF1B2, TRIR, RPL11, NDUFB2, RPS5, SUMO3, NDUFB7, DRAP1, MICOS10, RPL24, RPL37, FKBP1A, HPGDS, PEBP1, COX8A, MPC2, NDUFA3, PFDN5, MT-CO2, VEGFB, PGLS, EIF3K, SRP14, SF3B6, AKR7A2, RTRAF, ARLN, GYPC, COX5B, BTF3, HMGN2, TOMM7, ADISSP, RPS9, RPL12, ERH, RPL23, MZT2A, TMA7, SNX3, RPL18A, RPL37A, COX6B1, POLR2J, SVBP, BIN1, RPL9

Column: NIHMS2099510-supplement-3.xlsx-DLAM_gene_sets-Unnamed_85
Genes (425): ATP5MC3, CYSTM1, SDSL, LIPA, NAP1L1, GGA1, CD59, RALGAPA2, TPP1, RPL31, PTMS, APOC2, RRAGD, UGCG, FABP5, PDGFA, NENF, COX7B, NPC2, LILRB4, SNX24, PADI2, OST4, GPX1, CTSC, HSD17B14, UBE2J1, NPW, PTCRA, ASAH1, UQCR11, COXFA4L3, ZYX, MFSD1, RTN4, MPDZ, MAFB, MSR1, DYNLL1, MCRIP2, FABP3, CAST, TXNRD1, FARP1, CTSD, NCK2, TNFAIP2, HIF1A, GNAS, MICOS13, GNB4, ACER3, CTSZ, PI4K2A, COX6B1, PLAUR, FAM20C, SGK1, SLC31A2, DNASE2, RPS16, RASGEF1B, RPL7, ATP5F1E, SOD2, FNIP2, HSPB1, IER5L, VAT1, LGALS3, ATP5MG, RAB42, HAVCR2, EIF4A1, HSP90AB1, GLRX, ABCA1, SERBP1, VEGFB, MIF, HPSE, SHTN1, HIGD2A, SNCA, CTSL, CD83, UQCRB, NEK6, LYSET, SRGN, SDCBP, BCL6, SMPDL3A, FXYD5, ATP6AP2, SLC1A3, RPL7A, NAGK, CD9, EIF5A, ALCAM, KLHDC8B, LGALS1, LGMN, SH3BGRL, NAGLU, S100A13, CSTB, OLR1, ENO1, CYTH3, CD37, PHB1, KCNJ2, ALDOA, CLIC1, TMEM52B, NEU1, SCIN, FUOM, SPP1, TMEM144, MRPL41, HM13, GRN, PRDX6, SYT17, SH3BGRL3, VSIG4, EEF1A1, ELL2, FMNL2, LGALS9, COPRS, ATOX1, MS4A7, LRRC39, COX5A, MFSD12, RPS5, C1orf54, HMOX1, GM2A, CD36, BTG1, MGLL, SAMD4A, ANXA5, RPL37A, RAMP1, RPS28, ATP5MK, TREM2, ATP6V1F, TIMP2, TNFSF15, PEBP1, LITAF, DHRS7, RPL14, RPS8, IL4I1, FCGR1A, CD69, NME1, DENND2D, RPL38, YBX3, CD63, RPL35, GSTO1, SEC61B, SCARB2, UBL5, RPL10, PDPN, LIMS1, ALKBH7, HEXB, RPLP0, TYMP, PPP1R14B, CTSA, ATP6V0A1, RTTN, SPIRE1, TPI1, GAS7, PLA2G7, CDS2, ITGB2, S100A1, TMSB4X, PLIN2, POLR2L, CD151, DHRS9, CD180, HSPD1, LDHA, BBLN, RPL12, RPL23, AXL, FAM107B, ROMO1, GPX4, SYTL3, GPNMB, BRI3, HINT1, SOCS6, MYO1E, TXNDC17, ID2, RPL8, S100A9, GPR137B, BLVRB, RPS9, PKM, PSMA7, YWHAZ, GLA, DENND4C, S100A8, PCLO, RPS12, SRI, RPS4Y1, GAS6, UCP2, FPR1, GLMP, NUPR1, BLOC1S2, CHI3L1, CHI3L2, ALAS1, ACTG1, CD58, MYL6, CHCHD10, COX7C, CITED4, HBEGF, RASGRP3, CEBPA, CD68, LDHB, APOE, DNPH1, ATP6V0D1, LY96, CDKN1A, PPA1, SIRPA, CTSB, TMEM70, ST13, CXCR4, PLEKHF2, DBI, COX6C, CFD, FERMT3, CHMP4B, ATP6AP1, COX7A2, CCRL2, TUBA1B, CD44, ARPC5, RNASE1, FAM50A, ITGAV, GK, NDUFB2, TGFBR1, SFXN3, GUK1, TIGD4, IQGAP2, POMP, RELB, NPM1, LTA4H, GNPDA1, CXCL16, COX6A1, RACK1, TIMP1, PPIA, AMDHD2, ATG7, PPARG, EIF1, PTGER4, COX4I1, ADK, SLC25A6, ACAA2, RGS16, MMP2, G0S2, LPL, AP1S2, GYPC, MGST3, RPL36, ABCC5, SNRPD2, HRH1, AKIRIN2, TLR2, WIPF3, SLC15A3, LILRA2, PLEK, KCNJ5, RHEB, KLF6, RPL41, LAP3, GSDME, RPL5, MDH1, GABARAPL1, PRDX1, SQSTM1, ANXA2, PLAAT3, IQGAP1, CD48, RPL15, ATP6V1B2, PRELID1, ATP6V1D, TWSG1, EBI3, PTPRG, RAP2B, GNG5, ASAP1, PDXK, RHOQ, RHOC, COX8A, LAMTOR5, MPP1, NPL, RPS2, RPL39, RPS7, PEPD, SLC25A3, GLDN, CALM1, S100A11, KCNMA1, SLC11A1, CPM, PFN1, FTH1, HLA-DMA, CAPG, MITF, PLPP1, PLAU, TBCA, LILRA4, COXFA4, ABRACL, AKR1B1, NOP10, RDH11, FCER1G, ITGAX, PPDPF, TXN, RPL19, RPL28, AP2S1, SCPEP1, ACSL1, APOC1, SMCO4, YBX1, NDUFS5, DYNLT1, RGCC, GOLIM4, CHIT1, CLN8, ATP1B1, USP2, GALNT1, SEC61G, RBM3, RPLP2, NDUFA1, GALE, ARID5B, RAB13, GAPDH, GRINA, PHPT1, ATP1B3, SLC25A5, PFDN5, ATP5MC2, VIM, BCL2A1, C3AR1, CMYA5, SERF2, ELOC, TMEM154, SMS, ITGB1, FTL, RPSA, NIBAN1, EDN1, LAGE3

Column: NIHMS2099510-supplement-3.xlsx-DLAM_gene_sets-Unnamed_86
Genes (630): HHEX, LYST, GIMAP1, SFMBT2, LMO4, PNISR, KMT2E, LYL1, PRDM1, CSF3R, LRRC8C, ADCY7, ZFHX3, GAK, SNX18, CCDC88B, IFI16, LST1, TPM1, PTPRE, LUZP1, SVBP, SALL1, TAL1, ADAP2, ZNF280D, PDK4, LEPROT, ZNF791, CD300A, YPEL2, CSF2RA, ORMDL1, RSAD2, IFI44L, NCF4, SAMD9L, SETX, PRMT2, UBC, LY86, ARL6IP5, HNRNPA2B1, KDM5A, VPS13C, CMIP, QPRT, CARD9, KCTD12, ZNF24, DNAJC10, SUCNR1, FOSB, SETD2, IDH2, KLF3, ADRB2, TNFRSF25, ELF2, AOAH, RGS18, NFKBIA, ZNF217, MNDA, GNAI2, HERC5, NSD1, PTGS1, MILR1, RBM39, PTPRC, GATM, UBAC2, CORO1A, RUBCNL, PLD4, WAS, GIMAP5, AKAP13, RHOB, TYROBP, SCARF1, CIRBP, NCKAP1L, CASP1, KMT2A, RICTOR, RSRC2, ITGAM, CCR1, ARHGDIB, TMPO, ZEB2, REEP4, ATF6, CST3, ALDH2, TNF, PHF14, OGFRL1, LAIR1, PIK3R1, MRC1, SPECC1, YWHAH, OTULINL, TGOLN2, HSPA1B, LARP7, KANK2, CPED1, TLE5, CYTH4, ZRANB2, NLRP3, ETNK1, SELPLG, RAC1, GPR34, CHD7, TLE4, SSBP2, CGAS, CCS, ITM2C, FGL2, ATF7IP, SLC43A2, SIGLEC10, SLC40A1, IFIT1, TLN2, UBL3, MAML1, NAGA, CACNB4, TMIGD2, ZFP36L1, ZSWIM6, TSPAN3, HMGB1, PJA2, SEMA4D, PHF3, BIN2, PIH1D1, PMEPA1, CEBPB, ZFP36L2, PLXDC1, ATP8B4, TMEM273, NMRK1, MTDH, PHIP, SRRM2, F2R, DDX17, BOD1L1, PELI1, GPBAR1, NRIP1, HPGDS, EVL, PSIP1, ARHGEF6, PALD1, CD99, ABI3, S100Z, P2RY6, IL16, TAF7, SLC9A9, IDI1, BAZ2B, PRKCA, GAL3ST4, TMEM107, ZNF644, NASP, RASAL3, OSBPL11, APLP2, CYSLTR1, NFIC, TMEM123, ADGRG1, ADISSP, OLFML3, JAG1, STK17B, PLEKHO1, MARCKS, P2RY13, IRF2BP2, ABCC4, H2AC6, TMEM119, POLD4, LUC7L3, FZD2, INKA1, IFT74, DIAPH2, RESF1, OCIAD1, SLC38A2, PTTG1IP, JUND, CFLAR, WDR74, ERCC1, PHF20, H2AC18, FEZ2, MPHOSPH8, TNFSF10, ROCK2, IKBKB, IRAG2, SLC8A1, TMEM50B, P3H2, RCSD1, CSF1R, TGFBR2, VSIR, TUT4, CD302, PNN, SLCO2B1, CYBC1, DIP2B, RIN2, TLR1, TOR1AIP1, SKIL, SUSD6, QKI, MAML3, RBM5, CD4, CSGALNACT1, TNFRSF13C, SRGAP1, ACAP2, STK4, RB1, SUSD3, ELMO1, ARHGEF40, ACTR2, RERE, C3, CHD1, NT5C, HRH2, SLC15A2, IFNGR1, MRC2, TIPE2, NAIP, C1orf56, FAM133B, PPP1R18, TLR10, STAB1, DOCK4, C12orf75, CCND1, GOLGB1, ARHGAP12, ITPR2, CXCL10, RPN2, SAMD9, JMJD1C, TP53INP1, C1QB, TMEM59, ITGA9, SELENBP1, SH3BP2, SLC4A7, GPR183, ARID1A, MED12L, AFF3, CNPY3, IRF2, MAF, EID1, SERPINB9, RGS10, SSR1, NR4A2, SLC7A8, CRYBB1, H4C3, CNOT2, BLNK, ASH1L, TLR4, CCDC88A, FMNL3, ENG, SAMHD1, DEPTOR, RHOH, C1QC, MLEC, DELE1, PRP4K, TXNIP, GLUL, ME2, LPAR6, MEF2A, DIP2A, EMB, TNRC18, CYBA, RBM19, AP1B1, SPNS3, INPP5D, GIMAP6, IER3, IER2, SSR4, XBP1, DDX5, PTAFR, AHCYL1, CLK1, HELZ, PNRC1, GTF2I, N4BP2L2, MSRB2, ST6GAL1, ENTPD1, IGF1, NUDT3, ATP2C1, UBB, SENP6, COMT, CH25H, PPIG, ARHGAP4, KIF20B, MERTK, LTC4S, ITM2B, BCLAF1, CEBPD, TRIM73, SF3B1, GNA15, PPM1K, CD33, IL3RA, RTCB, NINJ1, SRSF7, PARP14, SESN3, AFF1, GSTM3, FCGRT, EMID1, SPRED1, TASL, CMTR2, ARRB2, DUSP6, FCGR3A, ZNRF2, C6orf62, APBB1IP, DDOST, MSI2, TNFRSF1B, SCAMP2, USP15, NCOA4, PRPF38B, TIAM1, TNRC6B, TRIM38, ZNF148, HSD17B11, AGR2, FOXN3, IL10RA, RHOG, LRRC25, KDM7A, GATAD1, SPRY1, DOCK8, RGS19, GPBP1, DGKZ, TBC1D9, DAGLB, JUN, SAT1, NRDC, FGF20, APPL2, MYO1F, NSL1, FNBP1L, PTPN14, CKB, TTC14, FCHSD2, ARHGAP22, YIPF4, DAAM1, ARHGAP21, ZNF207, GIMAP4, VASH1, MMRN1, RSBN1L, SYT6, PAQR8, RYR1, CD46, DDX46, CCNL1, NPC1, RCBTB2, CALHM6, MOB1B, DENND11, SP100, NME3, ENC1, SYK, ARRDC3, DDX24, FGD2, MBNL1, ZNF689, RNF213, TNFRSF21, CX3CR1, TET2, BROX, PCDH12, FYB1, CPVL, SLC29A3, ANKRD44, MDM4, TLN1, TECR, FRMD4A, NAV2, ATRX, HTRA1, ACY3, GRK2, PCED1B, P2RY12, EIF4A2, CENPC, GLIPR1, TRAF3IP3, SNX13, ADA2, SEL1L, LPAR5, EIF2AK2, SRSF5, CAPZB, GIMAP7, CHD9, SH2B3, SPINT2, ABCG2, H1-0, H3-3A, CCL2, USP53, OFD1, HSPA1A, FOLR2, NAV3, C1QA, LAPTM5, NUCKS1, LPIN2, DNAJB1, ATF6B, CITED2, TCF4, THUMPD1, BTG2, CCDC50, MCL1, NISCH, SF1, HS3ST1, TRIM22, STK17A, TBXAS1, CD86, KLF2, PLCB2, DISP1, FRMD4B, POGLUT3, HP1BP3, GADD45B, YTHDC2, RBM6, TMEM179B, TNFRSF1A, ZDHHC14, NCKAP5, IGSF10, APPL1, BIN1, PLCG2, FUS, MAP4K4, EPC1, ELK3, CTNND1, SIPA1, IGSF6, B3GNT5, NABP1, SCAF11, LYVE1, PDLIM2, BPTF, MKNK1, MIA3, RNASE6, FFAR4, DAZAP2, SRGAP2, WASF2, SMURF2, FSCN1, MEF2C, PREX1, PLAT, PPP1R10, SRRM1, FOS, PKN2, SON, CCL3, EPSTI1, RBMX, TM9SF2, RAB3IL1, WLS, CD2AP, NKTR, UBAC1, ATM, FAM13A, DIPK2A, AIF1, BST2, SPNS2, SINHCAF, ZMYND11, IFIT2, EGFL7, NRP1, SIPA1L2, GIMAP8, HCK, TM6SF1, CCL4L2, TBC1D22A, GSTM2, ZNF652, PICALM, TMT1A, H3-3B, BRD3, ERP29, ARGLU1, GIMAP2, SPEN, MYCBP2, SARAF, STING1, TLR6, PABPN1, LRRC4, MPEG1, SERPINB6, XAF1, AIG1, IVD, FLI1, OAS1, IL6ST, GALNT10, CTTNBP2, CYBB, FILIP1L, NDRG2, IL13RA1, MPZL1, IL18, PYCARD, TRA2B, TACC1, SMAP2, MIS18BP1, XRCC5, RSRP1, ALOX5AP, MACF1, MTUS1, HNRNPH1, IGSF21

Column: NIHMS2099510-supplement-3.xlsx-DLAM_gene_sets-Unnamed_87
Genes (272): ATP5MC2, FGL2, RPL7A, EIF3K, RPS4X, EEF1D, RPS16, RPS14, RPL12, DBI, MT-ND2, CFD, FOS, HCLS1, CTSH, RPLP0, HLA-DRA, TMEM176B, ISCU, IL18, ACTB, RPL21, RPS23, PILRA, RPS3A, RPSA, RPL14, HLA-DPA1, RPLP1, HLA-B, BTG1, RPL3, RPL5, TXNIP, RPL41, RPS7, TNFSF13B, HLA-DMA, GPRIN3, HLA-DQA2, NPC2, CKLF, CALM2, RPL10, RPL11, RPL24, RPS10, EIF3E, SYTL3, ASAH1, DYNLT1, RPL36AL, IER5L, ANOS1, NUP214, CD37, CSTB, HLA-C, RPL19, PPA1, NIBAN1, BBLN, S100A13, RPS24, RPL15, PLA2G7, RPS27L, IFI27, RPL9, SDCBP, HACD4, EIF3G, RPL28, HLA-DQB1, MS4A7, RPS9, RPS15A, RPL36A, RPL37, LPCAT2, RPL13A, RPS2, G0S2, CPM, CAPG, RPS25, EIF3F, RHOC, S100A11, SELENOP, EVI2B, RPL26, KHDRBS3, RPL31, RPL29, APMAP, RPS29, RPL4, SCIN, DPYSL2, WIPF3, RPL30, VIM, RPS18, NAP1L1, RPS12, RPL35A, RACK1, GPX4, PTMS, DHRS7, FCER1G, RPL23, RPS26, HCST, ARHGAP24, GPR65, RPL32, VAMP8, ALKBH7, CLEC7A, SH3BGRL3, CIITA, TMSB10, LIPA, SLC25A6, ALCAM, SCPEP1, CALM1, NACA, APRT, CD69, PLAAT3, MAFB, HLA-DQA1, RPS27, GAPDH, ACTG1, TMEM176A, HLA-DPB1, LGALS1, RPS4Y1, RPS8, CAST, GPR155, TSPO, HLA-DRB1, UBA52, MSN, RPS6, RPL7, NPM1, UQCRB, OLR1, LYZ, PFDN5, RPL22, RPL27A, RPL36, HLA-DRB5, RPL39, RPL18, C1orf54, RPS19, SORL1, FXYD5, RPS27A, HLA-DOA, HPSE, LSP1, ARHGAP20, RGS16, COX4I1, RPS21, RPL13, HAMP, RPS13, APOE, JUND, RGS12, UQCRH, COX7C, RPL8, FABP5, CD9, PSMB9, CXCR4, CYTL1, GSDME, CTTNBP2NL, RPL27, ITGAX, GAPT, ZYX, RPS15, RPS20, RPL34, EMP3, NSA2, RPL23A, ATP5F1E, GYPC, S100A4, ARL5A, KCNMA1, TMEM156, GPSM3, HIGD2A, HLA-A, EIF3H, GLDN, RTTN, RPL17, BLOC1S1, FCGBP, HLA-E, RPL38, RPL6, CEBPA, RPS5, SH3BGRL, SERPINA1, BASP1, FTH1, EEF1B2, RPS28, MS4A6A, S100B, SLC11A1, APOC1, RPLP2, LITAF, RPS11, TMEM154, CHCHD10, TPT1, RPL35, PSMB8, SGK1, MPDZ, HLA-F, PADI2, EEF1A1, COMMD6, ID2, RAMP1, NAGK, LILRB1, CCNI, RPS3, B2M, EPB41L2, CD74, EEF2, FAU, SOCS6, RPL18A, RNASE1, RPL10A, TKT, C3AR1, BTF3, HLA-DMB, NOP53, TOMM7, SEC11A, RPL37A, APOC2, LGALS9, SLC31A2, MS4A4A, GMFG

Column: NIHMS2099510-supplement-3.xlsx-DLAM_gene_sets-Unnamed_88
Genes (463): IFITM1, PLAUR, NFKBIZ, CIMAP1B, GRB2, UBA7, BRCA2, PPA1, PDCD5, GBP1, FCGR3A, TRIM21, TCF4, CASP1, RGL1, RELB, CD47, SCARB2, TLR3, LNPEP, PRELID1, TNFSF10, CCL5, SAMD9, PARP12, DRAP1, TMED5, SRM, HAMP, NCOA7, MFSD2A, HSPA8, SRI, SLIRP, EIF5B, IFITM2, SPATA6, RIGI, SCO2, GCH1, UBE2Z, SPATS2L, TLR2, LDHA, SLC16A10, HLA-C, NIBAN1, NECTIN2, PML, SEC61B, CAST, CHI3L2, C1QC, USP15, CCL8, IFITM3, TXN, LIMK2, RBCK1, CARD16, MYC, POMP, GPBP1, CMPK2, BLZF1, RABGAP1L, CCT5, BAG1, MARCKS, IFI35, EIF3J, VIM, TRIM5, NUP62, TNFSF15, TMEM176B, CCR1, AZI2, PLSCR1, IFI44, ZFP36, EIF2S2, COX7A2, BCL6, POU2F2, PPM1K, USP25, ELF1, SQOR, BATF, MTHFD2, LYSMD2, FKBP5, PRMT1, EPB41L3, EHD1, SASH1, GPR84, ARID5B, MX1, IDO1, RCN1, VSIG4, RSAD2, IRF7, MX2, DSE, PPM1G, HSP90AB1, PIM3, PSMB8, SHISA5, SLC2A6, CCL1, APOBEC3G, IFI44L, MAFB, RNF213, C1QB, TRIM69, LYRM4, FFAR2, TRIM56, GRINA, GPR65, CXCL11, XIAP, SSB, NAGK, EPHB2, LILRB5, FGD2, IFI16, KCNJ2, IFIT2, MCTP1, PDIA3, SERPINB1, HERC5, EMP3, PSMA4, OASL, TMEM106A, FABP5, MCL1, YBX3, LILRB2, BST2, CLIC1, CCDC85B, ADGRE1, SRGN, SERPINA1, S100A11, IL15RA, LILRB1, ACSL1, KYNU, FUT4, ISG15, CALR, RASSF4, ATOX1, CYLD, CASP4, UNC93B1, HLA-F, SAMD9L, USP18, NME1, PLAAT4, CHMP5, HLA-B, TNFAIP3, CTSH, IFI6, TFEC, SH3GLB1, SNRPG, TAP1, C6orf62, GMPR, DYNLT1, PSMB9, OAS1, GRAMD1A, HIVEP1, GOLGA4, EPSTI1, PSME2, FPR1, HLA-DRB1, DNAJA1, CALM1, HERC6, MYD88, APPL1, SERPINB9, CHCHD7, ACSL4, TRAFD1, SYNCRIP, MRPL52, DUSP2, EIF4G1, CD14, ADAR, SOCS3, SOD2, CTSC, AHSA1, TRIM14, TIMP1, STAT3, IQGAP1, ABRACL, MLKL, SP140L, NFKB2, OAS3, IL6, CAMK2D, TAPBP, HSPH1, IL1A, CUL1, SUB1, CD163, GCA, CCL4, GLRX, HSPA5, TMEM176A, FBXO6, TNFAIP8, TMSB10, C2, STAT1, ALCAM, DRAM1, LMO2, OAS2, S100A9, CD164, BAZ1A, MNDA, WARS1, HSP90B1, NT5C3A, COXFA4L3, TOR1B, IFIT3, TPM3, PSTPIP2, PDE4B, SELL, RTP4, MYOF, SDCBP, CALHM6, RUNX1, CRIM1, METRNL, SAMHD1, S100A8, ADPRS, EBI3, SNX6, UBE2A, RAB8A, TNF, RNF144B, STAT2, NAMPT, TNIP1, DHX58, ZCCHC2, MIF, BLTP1, NFKBIA, JAK3, TGFBI, ATP10A, TNIP3, RAB13, ATP5MK, SP110, SMCHD1, APOL2, SLAMF7, XRN1, MT2A, CHSY1, DDX60L, CXCL10, WSB1, CGAS, NFE2L3, MARCO, EFHD2, LACTB, PTGER4, AHR, SP100, AXL, KPNB1, C1GALT1, HSP90AA1, ASAP1, DNAJC15, HLA-E, SPPL2A, SLC11A2, EIF4A1, BCL2A1, PDIA4, ALAS1, ENO1, BATF3, IFI27, IFIT5, DAPP1, ANKRD22, TNFSF13B, EDN1, GSDMD, APOL6, MAGT1, SLFN5, NMI, CXCL8, HESX1, TIFA, CLIC4, PNPT1, YWHAG, FTH1, RIF1, UBE2J1, TMEM123, KLF6, RND3, P2RY6, HSPE1, SNX10, ICAM1, DTX3L, LAP3, HCK, APOL1, DMXL2, PARP9, UBE2L6, TRIM25, LY6E, RRBP1, IRF1, ELOVL5, PARP14, HELZ2, DDX21, ARLN, SEC61G, PIK3AP1, CD36, STOM, SIGLEC1, RTCB, CD274, DNAJB11, RAB8B, GPR180, FMNL2, ARL8B, ISG20, PSMA3, SPTLC2, ATF5, LGALS3BP, NUCLEOLIN, ST3GAL5, TNFAIP6, XAF1, PTPN2, LGALS9, CH25H, FGL2, POLR2L, IL1RN, CCL3, EIF2AK2, DDX60, LYN, HIF1A, CD48, NAPA, TNFAIP2, MSR1, RAPGEF2, ACTR3, TENT5A, PCGF5, LAG3, ZNFX1, SLC43A3, HLA-A, CD40, ACER3, VMP1, RAN, IL1B, NBN, NPM1, EIF5A, SPP1, NFKB1, PLEK, PSMC4, PIM1, JAK2, TYMP, TFRC, C3AR1, PDIA6, ETV6, G0S2, HSPD1, CNP, IFIT1, SHFL, TREX1, SERPING1, PHF11, LGALS1, ANKFY1, NABP1, RBM43, COX17, RNASE1, CDC73, CEMIP2, TRIM22, ATP13A1, PSME1, GCNT2, ADGRE2, OGFR, ARHGDIA, CCL2, IRF9, SDF2L1, CD44, IL4I1, B2M, ZC3HAV1, NCF1, MANF, SFT2D2, IFIH1, PARP10, GNG5, CEBPB, CXCL1

Column: NIHMS2099510-supplement-3.xlsx-DLAM_gene_sets-Unnamed_89
Genes (130): RPL30, RPS11, CLEC7A, EEF1A1, EIF3H, LILRB1, APOC1, TMSB10, RPS27A, RPS7, TMEM176B, RPS13, SELENOP, RPL19, CKLF, RPLP1, RPL26, CAPG, PFKFB3, GPR65, HLA-C, RPL38, RPL31, RPL17, RPLP2, CD74, RPL37A, RPL6, HLA-DPA1, NBEAL1, RPL13A, RPL39, RPL23A, DHRS7, RPS27, MS4A6A, RPL36A, HLA-DRB1, RPL24, RPL10, ID2, PILRA, LST1, RPL3, RPS6, RPS5, HLA-DPB1, RPL18, NAP1L1, TMEM176A, RPL32, RPL34, HLA-DMB, APMAP, RPS20, RPS16, RPS3, RPL15, LYZ, HLA-DQA1, RPS15A, HACD4, CACNB4, TMCO6, RPL35, HLA-DRA, RPL18A, RPS14, RPS25, FXYD5, RPLP0, RPL7, RPL14, RPL7A, HLA-DQA2, RPS19, RPL12, RPS12, RPS21, RPL13, RPS2, LILRB4, RPL5, RPL35A, RPL41, RPS28, ARHGAP15, ZFP36L2, RPS29, H2AC6, FAU, PFDN5, RPS10, RPL37, RPS9, CPVL, NCF1, HLA-B, RPL36, TSPO, RPS18, CTSC, RPL29, RPL28, UQCRB, RASSF4, RACK1, ARHGAP24, RPS8, HLA-DMA, RPL10A, HLA-A, RPS23, RPL9, EEF2, RPL27A, CIITA, RPS4X, NACA, SCIN, RPL23, RPL21, CTSH, RPS3A, CD37, RPS24, HLA-DRB5, SAT1, HLA-DQB1, RPL11

Column: NIHMS2099510-supplement-3.xlsx-DLAM_gene_sets-Unnamed_90
Genes (182): ATP13A1, BATF3, SAMD9L, SHISA5, BAZ1A, APOBEC3G, CTSC, PDIA3, APOL2, TRIM22, MX1, DYNLT1, FPR1, PHF11, NT5C3A, IFITM2, IFIT1, GBP4, C1QA, SSB, IFI44, ANKRD22, TMSB10, SEMA4D, LY6E, BST2, TNFSF13B, TAP1, B2M, XBP1, OAS2, ISG15, LAP3, TYMP, ACSL1, CBR1, HERC6, FMNL2, IFI16, ZNFX1, RNF213, IFI30, RBCK1, GADD45B, LGALS3BP, RABGAP1L, MCL1, XAF1, APOL6, TAPBP, MAFB, STAT1, TAP2, AXL, IER2, CD48, CHMP5, PSMB9, PSMB8, IFIH1, SAMD9, ADAR, SP110, TMEM123, MVP, PARP12, PARP9, ATF5, UBE2L6, SQOR, FCGR3A, C2, OAS1, PPM1K, SHFL, TRIM21, HESX1, CALR, IL1B, DNAJA1, TRIM69, TRIM5, USP18, CIMAP1B, IFI27, CASP1, CCR1, PLCG2, WARS1, GCH1, CCNL1, TOR1B, HLA-DPA1, DRAP1, PIM1, MYD88, IFIT2, TRAFD1, IFI44L, PDIA4, VRK2, GBP1, SERPING1, NMI, APOL1, IL15RA, PLSCR1, OAS3, HSPA5, PARP14, NAPA, IFI35, HLA-A, LYN, UNC93B1, MX2, ZC3HAV1, LMO2, MT2A, MLKL, IL4I1, NCOA7, HLA-F, OASL, UBA7, HLA-C, IFIT3, DNAJB11, STAT2, PSME1, TRIM56, HERC5, CCL2, EPSTI1, IFIT5, RRBP1, SRGN, CMTR1, C1QC, PLAAT4, PML, GPR84, PNPT1, SPATS2L, CUL1, NAMPT, EIF2AK2, PAQR8, IRF1, RIGI, GOLGA4, CD40, LAPTM5, CXCL10, IFITM1, IFI6, C1QB, DDX60, PARP10, DTX3L, HLA-E, JAK3, PIM3, DHX58, PSME2, DDX60L, SNX2, CH25H, FBXO6, ACTB, HLA-B, LGALS9, THEMIS2, VSIG4, HSPA8, SPTLC2, IFITM3, FCGR1A, P2RY6, IRF7, TNFSF10, TRIM25

Column: NIHMS2099510-supplement-3.xlsx-DLAM_gene_sets-Unnamed_91
Genes (30): RPS25, CLEC9A, MPZL2, HVCN1, PDK1, MNDA, ATP2A3, AGR2, RAC2, CFAP210, ANXA3, IL3RA, CLEC11A, PLA2G7, RD3, ITGB7, DUSP6, PRKCB, LTB4R, PLAC8, CD44, FCGR1A, SCPEP1, PROCR, PDE4DIP, GP9, RUNX1, RPS29, RHOH, ADGRE1

Column: NIHMS2099510-supplement-3.xlsx-DLAM_gene_sets-Unnamed_92
Genes (30): TBCEL, JCHAIN, EEIG1, LRRC8B, RIOX1, CHST2, CD69, MRNIP, DCLRE1C, GZMB, ISG20, PIM1, CYTIP, CD79A, BEX5, TUBA4A, CXCR4, MZB1, ANKRD28, CD7, SCAF1, DERL3, BHLHE41, WDFY4, IGLL1, TRIP11, EIF2AK2, GZMA, PROCR, XAF1

Column: NIHMS2099510-supplement-3.xlsx-DLAM_gene_sets-Unnamed_93
Genes (99): CD300A, JUN, H4C3, CX3CR1, CEBPA, PDK4, IRF1, DDIT4, NFKBIZ, MID1IP1, IER3, CXCR4, PHACTR1, YWHAH, BTG2, IL1B, RGS1, KLF4, GSN, MS4A7, HSPA2, DNAJB1, IRF8, FCGR3A, HLA-DQA1, CCL3L3, AXL, PLD4, ALDH2, HLA-DRA, IFIT3, PADI2, IFI30, SCIN, SGK1, SERPINB9, KCNMB1, SUSD3, HERPUD1, CCL4L2, CLEC9A, BHLHE41, MYC, ABI3, STMN1, PFKFB3, SLC2A5, EGR1, GPR65, JUNB, HLA-DPA1, MRNIP, HMOX1, CORO1A, PPP1R15A, A2M, HLA-DQB1, ZFP36L2, SIGLEC10, NFKBIA, GATM, BLNK, CD74, RGS16, FOS, TCOF1, C3, TNF, CITED2, HLA-DPB1, DDIT3, GADD45G, LPAR6, ITM2C, ID2, SORL1, SOX4, HAMP, ATF3, IER2, OLR1, ADGRG1, DUSP1, USP53, CCL4, CCL3, IFIT2, BIN1, CLN8, APOE, TREM2, PMAIP1, C1orf162, SAT1, GADD45B, CLEC5A, HTRA1, APOC1, CD83

Column: NIHMS2099510-supplement-3.xlsx-DLAM_gene_sets-Unnamed_94
Genes (55): HLA-DQB1, IRF8, CCR7, HLA-DPA1, CADM1, PPA1, CKS1B, NR4A1, GLIPR2, EGLN3, LGALS2, DPP4, HLA-DRB1, RASGEF1B, TNFAIP2, WARS1, SLAMF7, COXFA4L3, HLA-DRA, RAB7B, CCND1, LSP1, CD83, CPVL, LYZ, HLA-DPB1, SERPINB9, CD74, PHACTR1, TCOF1, RGCC, BTLA, IL4I1, CLEC9A, NET1, CD1C, IDO1, CST7, ADAM19, CD40, WDFY4, VCAM1, CKB, TACSTD2, HLA-DQA1, FSCN1, BASP1, MARCKSL1, ACTB, C1orf54, RHOF, DNASE1L3, NDRG2, CXCL9, BIRC3

Column: NIHMS2099510-supplement-3.xlsx-DLAM_gene_sets-Unnamed_95
Genes (111): PLAUR, PLD4, DUSP1, COTL1, LSP1, HLA-DPB1, IER2, NDRG2, GPR183, IER3, ZFP36, PHACTR1, DUSP2, RGS1, RILPL2, KYNU, HLA-DRA, PKIB, BASP1, OPN3, NR4A2, RALA, LIMD2, TOB1, CD1E, NFKBIA, LYZ, TNF, HLA-DQA1, JAML, PMAIP1, CPVL, NFKBID, ALDH2, GPAT3, CCL3L3, CD1D, PLEK, SATB1, HLA-DPA1, CLEC10A, NLRP3, NFKBIZ, CD69, CDKN1A, CFP, TCOF1, HBEGF, ZFP36L2, CD83, HLA-DRB1, GADD45B, DDIT4, ATF3, FCER1A, EIF4E, GK, NR4A3, JUNB, ATP1B1, DUSP4, SLC2A3, IFI30, CYTIP, ADAM8, FOSB, CCL4L2, PPP1R15A, BTG1, TAGAP, FCGR2B, NET1, PDCL3, COXFA4L3, SH3BP5, TNFAIP3, CHMP1B, CD1C, SAMSN1, CD74, BCL2A1, AREG, BIRC3, RGS2, CXCL8, CST7, IL1R2, HLA-DQB1, EZR, IFIT2, HERPUD1, IL10, SLC16A3, SDS, TUBA1A, TNFSF13B, KLF4, ZNF331, INSIG1, C1orf162, IL1B, FOS, PPA1, RAMP1, SOCS3, SRGN, CCL3, SOX4, JUN, CXCR4, SGK1

Column: NIHMS2099510-supplement-3.xlsx-DLAM_gene_sets-Unnamed_96
Genes (92): C2, CTSL, C1R, FTL, CCL7, RARRES1, LIPA, C11orf96, SCD, SPARCL1, CFD, CALD1, LMNA, FLNA, FABP3, S100A11, HS3ST2, DCN, RAB13, PLIN2, RBP1, IGFBP5, RGCC, CCN1, CHI3L1, SDC2, CSTB, SDS, MYL9, FBLN1, ADH1B, SPP1, CYP27A1, MSR1, CCL19, ACP5, LGALS3, C1S, PHLDA1, ANXA2, IGSF6, CCL2, CTSD, APOE, SQSTM1, NUPR1, TSC22D1, FABP5, CD36, PLD3, GCHFR, CAPG, LUM, TIMP3, CXCL12, VIM, CTSB, APOC1, CLU, FABP4, LGMN, SERPINF1, CCN2, COL1A2, GPNMB, C7, LPL, ABCA1, IGFBP7, S100A10, PSAP, CD9, ASAH1, OTOA, PLA2G7, TAGLN, ACTA2, TPM1, IGFBP6, APOD, MT2A, SNX24, NPL, CD68, CA2, CD59, PTGDS, MMP19, TREM2, NNMT, SOD3, LGALS1

Column: NIHMS2099510-supplement-3.xlsx-DLAM_gene_sets-Unnamed_97
Genes (47): FCGR3A, ISG20, CD9, CD40, CD74, MX1, NUPR1, CCL8, IFITM3, OAS1, VMO1, MT2A, XAF1, SERPING1, CCL2, S100A11, ISG15, FCGR1A, CTSB, TYMP, HERC5, C2, CMPK2, HLA-DRB1, TMIGD3, IFI44L, TNFSF13B, OASL, OAS3, IFITM1, TMEM176A, FCGBP, MNDA, IRF7, IFIT3, ACSL1, ANXA2, CAPG, IFI6, TNFSF10, IFIT1, PARP9, LY6E, MX2, STAT1, RND3, EIF2AK2

Column: NIHMS2099510-supplement-3.xlsx-DLAM_gene_sets-Unnamed_98
Genes (23): C1QA, VMO1, MRC1, FOLR2, MS4A7, HLA-DRA, CD14, HLA-DPA1, FCGBP, MSR1, FCGR1A, SELENOP, S100B, C1QB, C1QC, GPR34, FCGR3A, CD74, HLA-DQA1, ALOX5AP, STAB1, HLA-DRB1, TMEM176B

Column: NIHMS2099510-supplement-3.xlsx-DLAM_gene_sets-Unnamed_99
Genes (78): FUCA1, S100A9, S100A10, FXYD6, TMEM176B, NCF1, MRC1, TMEM176A, CD36, C1QB, CRIP1, LYVE1, F13A1, ARL4C, GPR34, S100A6, DBI, EMP1, CD68, HPGDS, FTL, CTSZ, PMP22, GYPC, AHNAK, LGALS3, CCL18, HMOX1, ALOX5AP, S100A4, MS4A6A, IFITM3, CLEC4G, CSTB, CTSL, CD209, FILIP1L, CTSB, EGFL7, MS4A4A, CD163, SLC40A1, CYP1B1, VIM, ALDH1A1, PDLIM1, C1QA, STAB1, P2RY14, LGMN, SELENOP, EMP3, PLTP, LILRB5, VAMP5, VSIG4, FCGR2B, BLVRB, CFD, ACP5, RNASE1, LMNA, ANXA2, CST3, MARCO, PDK4, TFRC, CCL2, DAB2, MAMDC2, FOLR2, TXN, ANXA1, NUPR1, CD59, CCL13, C1QC, CTSD
